Source: Rummagene, which extracts columns of genes from supplementary tables. Genes are given as human symbols even where the study used another organism, and not in the table's order.

Genes (13): AXL, CXADR, EGFR, GPRC5B, IL6ST, LRP1, LRP8, MET, PDGFRB, TFRC, TGFBR1, TNFRSF10B, VLDLR
Column: pnas.2602991123.sapp.pdf-0-Gene

Paper: PMC13037887
